Source: Rummagene, which extracts columns of genes from supplementary tables. Genes are given as human symbols even where the study used another organism, and not in the table's order.

Genes (379): RPL24 GNB1 COPB1 FBL RPL7 ITSN1 DDX5 FSCN1 HSP90B1 BMPER UQCRFS1 APOA1 NUP133 FGA RPL19 C4B ABCB9 PHGDH LAMA4 SF3B1 PSMD7 LAMA1 VIM ACAA2 EEF2 CSTF2 EPN2 RPS2 H4C1 ARPC4 SMAP1 DNAJB11 PRDX4 COL4A1 CARM1 MATR3 TIAL1 NONO EIF4A1 RPS9 FUBP1 ITIH4 HADHA SMARCC1 KRT1 P3H1 EPRS1 ERH CALU ENO1 KRT10 HSPA9 F13A1 RPL9 TPM1 PRKCSH MYL6 SPTAN1 SALL4 TIMM13 PSMC5 YWHAG PDCD11 IQGAP1 RPS18 HNRNPF FGB LGALS1 VCL COL4A2 VCP MDH2 HSPA8 HNRNPA2B1 PGK1 EIF3A EWSR1 ACTA1 GATA4 RBM7 LMAN1 EEF1A1 ARFGAP1 TUBB GORASP2 RABEP1 IARS1 HSPA5 COX5A RPS20 CPSF1 SPTBN2 CAPZA2 GOLGA3 COL18A1 AMPD2 PDCD6IP DHX9 TUBA1C MRPL50 ATP5F1A EFTUD2 RING1 LAMC1 RPS5 LMNB2 PRDX3 NCOA5 RAP1B CFL1 HSPG2 RAB7A DAZAP1 RPSA RPS14 QKI DARS1 STOML2 LRP2 ATXN2L EPS15 ACTB VTN PLEC RPL18A RBM10 NUMA1 SEC13 ERP44 PPIA RAVER1 ACAT1 CLTA EEF1D ACTN1 P4HA1 SAFB HNRNPH1 RPS3A UBAP2L ANXA7 PXDN LMNA FIP1L1 EPS8L2 ALB TKT AKAP11 RPS8 HSP90AB1 VWA1 MYH10 PZP SPARC RPLP2 RPL8 NUP54 ROCK1 SDHA RIOX1 AIMP1 C3 SEC23A ATP5F1B KHDRBS1 DNAJC10 PKM MIF RPL27A NUP35 TPD52L2 DDX3X UQCRH HIC2 KRT8 NUP214 CLTC NDUFS1 RAD23B SEC31A SEPTIN11 NUP58 EPS15L1 GOLGA2 SNRPB RARS1 SPTB PLG HNRNPC DYNC1H1 FKBP9 NPM3 PLIN3 ATP5F1D PRRC1 CAND1 RPS7 CKB MTHFD1 FARSA LARS1 PSMD3 EEF1G PRPF8 RPL11 P4HA2 AGRN DES RPS15 HNRNPA3 KHSRP RPL18 NUP62 RPL4 RPL6 FN1 COLGALT1 RBM14 MYH9 SPTA1 TF EIF3F FLNB COPS3 ACTG1 RPL13 NDUFV2 CCT3 RACK1 SNW1 PSMD2 RAN PSPC1 CCT6A KTN1 SERPINH1 TXNDC12 FGG GANAB APLP2 CRTAP DLAT RPS6 FUS LMNB1 WARS1 HSPE1 HNRNPK RPS4X NDUFS3 ERP29 RPS3 MAK16 GRN RPL7A AFG2A MCM3 MYL12B TUBB4B RPS13 PRKAR2A LRRC59 RPS17 PLOD2 SEC24D TINAGL1 SPTBN1 SFPQ RPS21 COL6A3 PGA5 PDIA6 CFH RPL12 NME2 TRIM7 RUVBL1 LAMB1 HCFC1 PLOD1 PDIA3 KPNB1 PLOD3 SDHB HSP90AA1 TPR HNRNPU PFN1 FLNA KNG1 PABPC1 ZNF207 PTBP1 GIGYF2 TUBA1B RPL35 APOA4 SNRPD3 GNAZ ZNF326 NOP56 RCN3 P4HB RPS16 PSMD5 PCBP1 MARS1 PELP1 VARS1 HSPD1 ATP5PD RAB3IL1 CALR TPI1 HRG GSK3B NUDT21 RPL15 ALDOA RPL27 SRSF7 CP DPYSL2 CLINT1 RBM12 GAPDH CCT2 CLU HNRNPD GC TUFM CCT5 U2AF1 PRPF19 RPL38 ELAVL1 TLN1 RPL23 AHSG TXNDC5 EIF4G1 NEDD4 AIMP2 PPP2R1A KRT77 U2AF2 LGALS3 NID1 TYW2 LAMA5 FBLN1 RPL10A RBM39 HNRNPM RPL17 H2BC4 ATP5PO UPF1 TMPO NID2 COL15A1 PSMD1 LDHA SRSF10 LOXL2 DDX17 UGGT1 RUVBL2 COX6B1 NUP153 TARDBP MVP PRPF40A LAMB2 HYOU1 RPS12 EHD1 SEC24C LOXL3
Column: 41467_2021_24775_MOESM8_ESM.xlsx-Total_protein_list-Matrigel

Genes (2117): LYRM7 HMGCL SNRNP200 RPTOR RPL8 MCCC1 OCIAD2 CDC42EP2 HNRNPA3 EPB41 ATP5F1D PGRMC1 CA4 SYNGAP1 RUFY3 VPS50 CLPB COQ4 ASAP1 OMG TRAP1 PPP1CB CACNG8 TM9SF2 PANK4 ENTPD1 OXCT1 COXFA4 ARHGAP32 HNRNPA1 ATP6V1C1 ANK2 CAMLG SYT7 SRSF3 LPCAT4 IQGAP1 ENDOD1 PPA2 PAM16 ITFG1 SFPQ CACNA1B PDLIM4 AKR1A1 ACSL3 VAPB H2AC21 STOML2 NMT1 CAVIN1 LMBRD2 CAMSAP1 RAB3C RGS7 POR GNAI3 ABHD16A EIF4H CAP1 KRT10 HMOX2 PTPRS PYGM DGKG GTPBP3 RCC2 HAGH NAXE SLC25A29 TCP1 CISD1 GABRA5 HNRNPL ACTN2 CSNK2B PA2G4 ATP1A3 ATP6V1G2 OSTF1 PODXL MTHFD1 CKB MMUT NUDT18 PURB DIP2C PKM GRIN1 RAB18 OXSM DDX6 NAPG MRPL57 CTSD SPR WASF3 DLD MYH11 RAPH1 ARL6IP5 BCAP29 AGPAT3 CD81 PGAM1 GABRG2 MACROH2A1 MYL12A DNAJC3 ATP6V1A APOE SFXN5 RNH1 DLG4 SEPTIN10 EIF3I RPA1 ITM2B ATP6V1F CDH2 SLC25A13 GNL1 ILF2 GNA11 TMX3 ATP9A EDC4 TUBB MRPS7 ARL1 D2HGDH ENOPH1 ROMO1 AGRN DYNLRB1 CNTN1 COX5A HAPLN1 SLC27A1 NBEA LRRC47 SEPTIN4 SAR1A HNRNPUL2 ACAD9 GABRA6 EXOC6B IKBKB CNNM2 BCAT1 KRT222 GDAP1L1 GFAP PDE2A BCAS1 DOC2A CSPG5 EIF1B DDX17 TMX4 SCN8A KRT75 SHANK3 ACTC1 LARS1 S100A1 GABBR1 PSMA4 NID2 YWHAH VPS53 SDR39U1 MYL9 ABCB8 CAPZA2 GAP43 CADM3 RPS19 ADGRL1 TACO1 SLC25A3 NDUFA12 EIF3F CADPS LYPLAL1 MRPL35 CLEC2L TINAGL1 HSPD1 GAPDH CHP1 PDIA6 RMDN3 DMD NAV1 ATP6V1B2 PIN1 RSU1 NADK2 GRIK3 NRCAM PRDX1 SLIT2 GHDC HIBCH CAMK4 DNM1 NDUFA3 SEC61A2 MCAT PHB2 DYNLL2 TUBA1A EPB41L3 ARPC5L UBA52 PYCR3 TMED9 CLIC4 PRKAG1 HSPG2 PARS2 CCL16 TCAF1 PSMC2 FLOT1 MTX3 ATP2B1 MYO1D CSRP1 MRPL40 NDUFA9 TNS1 VPS33A PEX5 ATP5ME SMC1A NUMBL TWF1 NTM ALDH1B1 MRPS5 AP3M2 STX12 SLC25A23 FGG EIF5A GSTK1 AARS1 TKT TIMM29 CYP46A1 GK NCKAP1 KDM4B BSN MAPT MAP2K4 GCAT TXN2 CMTM6 PTP4A2 AKTIP CHORDC1 PON2 MTDH MBP WASL BASP1 ARF4 PTN PDIA4 CTNNA3 SRCIN1 STXBP6 IVD CYLD VGF GALK1 PLCB4 GNA13 FAM234B MTX2 HSPB1 RPL35 PACSIN3 HNRNPDL NDUFB3 HNRNPA0 ALDH4A1 ABCD3 FARS2 ACADS RAB5A KCNA1 SDF4 HNRNPU CAPN5 SNRPD1 NAGK FKBP3 NNT RPL12 PRDX5 PPP1R7 PURA CABP1 PLGRKT PLK4 INPP4A GNAI1 NSF DZANK1 SALL2 PRELP INPP5A ETFA NIPSNAP2 RTCA STAT3 SSR4 PSMD2 PBXIP1 C1QBP EHD3 HNRNPA2B1 TJP2 RAB4A HOMER2 EHHADH KIF5B XPO5 FLOT2 MFN2 ACSL1 GOLGB1 MRPS31 DDX39B EPB41L2 TRIM59 APOO ANLN DYNC1LI1 TRAPPC14 EPS15L1 CCT3 AP2S1 TUBA1B KIF21A SPTBN2 SPARCL1 CPD HYOU1 COQ7 DNM2 NEFH SLC17A7 HDHD2 TPR NRXN3 ARCN1 GRIN2B MTOR GATM CAMSAP2 SLC32A1 ARHGDIA FBN1 RPS13 FLNA TXNL1 ACSL4 BRK1 CDC42BPA AP1M1 GJA1 AGPAT1 GNAO1 LGI2 H3-3A RAB7A GCN1 PTGES2 HSD17B12 OAT PRKCG PACS1 MPC1 NCAM2 DNAJA3 FARSA ALDH3A2 HEPACAM SH3BGRL3 DIRAS1 ATP5MK NME1 FN1 KARS1 NHERF2 ANXA6 COL6A1 RPL7 LAMA1 UPF1 ADAM22 RPN2 RPL18 CCZ1 SPTB TMX2 ALDH1L2 SLC1A4 DYSF ACOT6 TMEM11 RPLP1 ERP44 PFN1 ERLIN2 UGGT1 SLC5A10 CBR4 DAGLA PPFIA3 PYGB TAGLN3 ATP5PF GPD1 ATP6V1D SLC10A3 HSPA12A MRRF TSFM RPS28 FIBP HSD17B4 AAK1 LBR TMEM43 RALA RASGRP2 STK32C AKAP9 ELANE NANS OPA1 UBE2Q1 ZW10 PRPF8 FBXO11 AHCYL1 AP1S1 LSS PTRH2 RPS5 H1-4 ACTR3 BMPR2 CCT4 VCAN ATP6AP2 DPYSL5 CLEC12A PSIP1 PSMD13 ARF6 SRPRA ACOT9 GNAI2 LANCL1 ACSF3 NTRK2 PPP6R1 SERPINH1 FN3KRP TGFBRAP1 COPA ARPC1A RHOG AMT MAPK8IP3 DYNC1I1 MACF1 RPL30 NDUFB1 ATP5PD B2M OLFM1 RPL4 MAOB CACNA2D1 EPS15 TPPP GLRX3 PCDH1 CNTN2 ACOX1 SMAP1 KCNMA1 DYNC1LI2 PRDX3 PTBP1 TFRC ACADL VPS16 ATP5MG GSK3B RAB10 ARPC5 ADCY2 UBASH3B ELOB SOD1 EIF5 YWHAZ RPS7 GSTZ1 GRIPAP1 EHD2 CPT1A IDH3B EIF2B3 HPCAL1 CHID1 NDUFA2 COL7A1 TPM4 RPS2 LMNA LAMA4 CASKIN1 BCAM STXBP5 MCU CFL1 COQ8A NFIX STK39 RAB14 EFTUD2 AGK CACYBP GABRG1 MTARC2 CD47 MRPL37 NDUFA6 DBT MT-ATP6 SPACA9 MRPL54 MAST1 SIRPA CDC42 AMPH ATP1B1 GNB5 EEF2 COLEC12 PDPR PRKCSH PDCD6IP UFM1 SDHB ACTR1A KLC2 GATD3 RALGAPB NDUFAF1 VPS4B CPNE4 PPP1CA ITGAV ROCK2 CEP170B CALR CYFIP2 CTNNA2 PLCG1 RHEB AUP1 LRRC8A ATP6V0A1 STUM ADCY5 ASAP2 CMPK2 STAT1 FKBP2 PPP1R9B RAB3A ADH5 PSMD12 RPL23 SLC25A22 AKAP12 LAMC3 ANXA2 GSTP1 RAP1GAP KIFAP3 PSD3 MAP4 ARMC6 NDUFS7 DCTN2 PLEC NDUFS1 COMMD9 MYDGF ENO1 CHD7 SRP54 ME3 SDHAF2 GPX4 PARK7 MICU1 PCBD2 DDX3X WFS1 NDUFB11 TRIM9 STX1B ARHGAP44 SCCPDH PC TCF25 TBC1D10B AK3 ALDH5A1 DNAJA1 BCAN TMLHE ARRB1 GCSH AIP ABHD3 SLC25A11 RNPS1 HNRNPK KPNA6 DCTN1 PPP1R9A CAND1 NDRG4 CPNE6 ARFGAP2 BRSK2 SNX1 ATP5PB GBA1 NDUFB8 EPB42 RPS8 COL4A1 VWA1 UBA1 SUB1 SCN2A AIFM1 ABCC8 COQ9 NAP1L4 DHRS4 FBXO41 ALG2 FAF2 CTNNA1 MYL6B MPC2 LRRC8B PSMC4 RPL27 WASF1 USP5 CCDC47 VAMP1 DLST MDH1 UQCRC1 CAMK2G BTBD17 GANAB PRKAR2A GCDH NDUFB7 TMEM266 CLDN11 PPIF MRAS SMAP2 FUNDC1 SGSM2 RPL27A BRI3BP SCG2 PI4KA CCT5 ACSF2 SH3GLB2 HSPA9 IGBP1 G6PD CAD LIN7A RPS3A MT-ND4 ATP1B3 ASPHD2 ANKUB1 DECR1 RPS12 ALDOA PAFAH1B1 POFUT1 ABCE1 GFRA2 MARK2 DNAJC19 ACADM DNAJA2 HSPH1 CAPNS1 DNAJC16 DNMT1 RPL10 CAMKV COPB1 CHCHD6 MGST3 ATP5F1B ANO10 SVIL ZMPSTE24 ISCU MCAM PGM1 TOMM6 CAPZB MPP1 NIPSNAP1 ARL6IP1 NCAM1 HNRNPF GUCY1A2 MTPN CTNND2 COL5A2 PRCP SLC26A11 FSD1L IARS2 CSNK2A2 RPS17 ALDH1A1 IDH3G CRYAB SET PNCK ALG5 ANXA5 TNR H3C14 DUSP15 TSC2 ARHGAP35 ATP8A1 SLC20A2 SLC8A1 RNF126 NDUFB10 OGN MYL6 TESC APLP2 TRPV2 PHYHIP HERC1 RPL17-C18orf32 ITIH5 TF RPL15 TIMM22 SIRT2 COL18A1 TMEM63B ALDH6A1 TMSB4X ME2 CDK5 COL6A3 PIGS GAPDHS OS9 GAS7 FAT2 PPP3CA GOLM2 ATP1A1 SEZ6L PEBP1 ITPR1 IST1 NDUFB5 SLIRP EXOC7 SQOR FBXO2 HSD17B8 MARCHF5 SPAG8 FECH PTPRA SLC12A2 H1-0 CAND2 IQSEC2 L1CAM APMAP H3C6 ACTG1 DCN NDUFV1 SEPTIN2 LIN7B EIF4A2 IGFBP7 ARPC4 DMXL2 CYC1 PLXNA4 WDR45 SCN1B MRPL28 SLC6A1 QTMAN NDUFS8 HIP1 SHOC2 SEC61A1 PYGL SCARB2 RAB11A IDI1 PYCR2 RPH3A EMC3 RAB12 RALB CLYBL SPG7 CAT ANP32E ALDH3B1 SLC25A20 AUH SNX5 GNG3 MAP6 PNPLA8 COX5B GRIA1 GLO1 ARHGEF2 ISOC2 G3BP2 CAMK2D RPS15 HSPA12B CRYM MICU3 EEF1E1 GDAP1 NDUFA11 TMEM268 HTT POSTN EEF1A2 NDRG1 MAG APBB1 SIK3 ANKS1B PPFIA2 TOR1AIP1 FUT9 MRPL47 LMAN2 HSPB6 NUBPL SPARC ARL8A RUNDC3A MGST1 SNX9 EMC8 POLDIP2 GRPEL1 MRPS27 VSNL1 PLCD3 ITSN1 CFL2 DGKE CKM CACNB3 ARHGEF11 NDUFB6 CLINT1 VWF LYRM4 CYRIA UNC13A PDK1 MTX1 UNC5B CYB5A ARSB VCPIP1 CYP7B1 ITCH BCKDHB IMMT DUT LYPLA1 FAABTP VPS33B SND1 SLC9A6 RAB6B NEFL RPL19 FH DNAJA4 SGIP1 P4HB PMP2 TRAF3 CNTNAP1 PHACTR1 RHOT1 UQCRFS1 RPL28 PPA1 ATP5MF TGM2 KIDINS220 KGD4 TAP1 PGBD5 AQP4 VIPAS39 TAOK1 PADI2 EZR DOCK4 DGKH COMT VPS29 TTYH1 CAMK1D SLC30A9 ATP2B2 SYP MAPK3 SLC1A3 THSD7A RPL31 TBC1D17 GSK3A MAPK1 SEC23A RLBP1 TARS2 ECH1 AARS2 PAM ARL8B SUCLA2 PITPNM1 ABHD6 SEC31A ADAP1 KBTBD11 SNPH TMEM145 HADH CRYZ COL6A2 CREBBP SFXN3 SACS WDR7 SARS1 VIM CDH13 RPS3 ABCF1 RPS16 LGI1 TIAL1 ADD1 DHX30 AP1G1 ARFGEF3 PCCB RASA1 PSMC5 STX7 SNCA ACSS1 SELENBP1 PCYOX1 ALB DNAJB1 HTD2 PRKCE STARD10 DDB1 GLTP SYNCRIP RPLP2 TNIK RPL18A TLN1 ALAS1 WDR82 TFB1M DGKA HSD17B7 SEPTIN8 GSN APOOL DAAM2 KCNA2 ADPGK UBQLN2 NCLN TUBB4B NLGN3 CYB5B RPL6 PTPA MAPK10 NDEL1 TIMCC ELAVL3 ICAM5 CAMK1 H4C7 CISD2 SCARF2 GDPD1 TUFM EPC1 CPT1C LAMA2 CNPY2 ATP1B2 WDR47 LDHD CS FASTKD4 NDUFAF7 ATP2C1 SLK PABPC1 MCCC2 NAP1L1 UCHL5 PRKAR1A MRPS14 CHDH AGAP2 CTNNB1 UCHL1 FAM162A INF2 CAVIN2 ECHS1 QDPR GPI SRPK2 NDUFAF3 CAMKK1 COPG2 DCLK2 DSTN PCK2 NAPB CASK MATR3 TRIM2 VPS52 DDAH1 FSCN1 SLC6A17 KRAS MT-CO2 CLPX BAIAP2 MPP2 LZTS3 DGKB SRSF7 GET3 RPS6KA1 SYN2 PDP1 RRAGA PAFAH1B2 PPP6C NDUFB9 CLTA COL1A2 TSPAN15 MAP1B CD59 RHPN2 LYPLA2 NELL2 CKMT1A ODR4 SMYD5 GOLGA7 SIRT5 RHOB GGT5 TOM1 RAB1B NAXD AK4 RAB35 MAST3 ANKFY1 ABHD11 PSMD7 YARS2 EIF2S1 GLRX2 NDUFS3 LGALS1 CALCOCO1 FAXC ANK3 PARP1 DOCK3 PSMA7 LSAMP BPHL TMCC1 PMPCA EXOC4 PHKB STX16 UBE3C PDXK MAL2 ACAT1 CD38 SACM1L RTRAF KIFBP ZNF879 PRPS1 TTL KCTD12 AK5 TMED4 VPS13C PSMD14 GARS1 PLLP ADAM23 PDCD6 SCRN1 ETFB EHBP1 TUBA3E ATP6V1H GALNT2 PFKM SNAP91 LAMB1 SEPTIN7 LRRC59 MYH9 AGO1 FERMT2 ETFDH DHX9 MLF2 ACO2 FAIM2 MRPL13 WASHC5 SPTLC2 PRKAR2B IQSEC1 LAMC1 CADM4 RFK OGT NEFM MRPL24 CAPN10 ATP2A2 GOLGA3 HSD17B6 RPL13 GMFB PCMT1 RAP1GAP2 ESYT2 MT-CO1 ERP29 DLG2 GPM6A CAPRIN1 PHYHIPL SBDS COX6C TXNRD2 DAD1 AGPAT4 CC2D1A TOM1L2 NDUFA10 CRMP1 RAP2A NDUFA13 FARP1 VPS51 UQCRC2 GLIPR2 IGSF8 PEA15 DNAJB2 AP3D1 ACSS3 HOMER1 PHB1 RPS23 RPLP0 RPS11 NUDT16 TTC3 ILF3 OTOG LDHA C2CD2L PPP2CA RANBP6 ALPL RPL11 AP2B1 DNAJC13 MAP2K1 CSDE1 DNM3 PAFAH1B3 DTX3 SESTD1 RPS4X IDH3A SPTAN1 BTBD1 CACNB4 LONP1 RTCB ANKRD28 FGB FNBP1 GSR HNRNPH1 MACROD1 HECTD4 GABRB3 ANPEP STXBP3 RASGRF2 DOCK9 MAGI2 SAMM50 DLGAP4 PPIL3 IPO9 IFIH1 SDHC MT-ND1 HSD17B10 THEM6 HACD3 GOT2 GPRASP2 PSMC3 AHNAK MYO1E RPSA RPL10A DARS1 HCN1 MAP1A CACNG3 OPCML VCP TUBB4A BGN RER1 PPP2R1B ABR RRAS2 ATL2 UBR4 CLIP2 HNRNPD MTMR2 RPL7A CLTC CORO1B LAP3 TRIO MDFI TDRKH SEPTIN5 LMNB1 INA AP2A1 ALCAM EMD SLC4A10 CTTN IBA57 MDH2 MRPS18B DNAJB11 VPS18 TOLLIP BDH1 DCLK1 NME2 LNPK GALNT17 RPS6 CDC42BPB CRTAC1 PGAP1 ZFYVE1 LRRC7 PMPCB DGKZ NDUFC2 MRPS9 NDRG2 CIT PSMC6 SLC25A6 SBSPON NTPCR GOSR2 MRPL10 MRPL23 SLC1A1 GRIK2 TRMT112 NIT1 NDUFV2 ACAA2 SLC4A4 PRDX2 CCDC88A CADM2 HSPA8 ANXA1 MTARC1 HSP90AA1 GPHN LAMB2 BRAF HNRNPR SKIC8 CBLN1 CYB5R3 ATP5F1A SLC25A25 AP3M1 RASGRF1 GDI1 NDUFS2 CSE1L HIBADH FAM171A1 PIP4K2A UGT8 TPPP3 CKAP4 SPTBN4 CA2 VPS8 TNPO2 PDK2 KCNAB2 MYO1C RDH14 LUM GPSM1 ANKMY2 YARS1 DCAKD SSB MINK1 DNAJC5 CNNM1 MTRF1L OSBP PGD ANK1 AP2A2 NDRG3 GNAZ MT-ND5 OLFML3 ESYT1 PLCL2 SEC63 TIMM10 PHPT1 S100A11 CAMKK2 RPS20 ALDOC HACL2 SPOCK2 KIF5C NDUFAF6 ERMN ABCB1 NT5E SOD2 MTCL3 PACSIN1 S100A10 H2AZ2 UBA5 DHRS7B PPIA ACAP2 SV2A TBK1 EPB41L1 NDUFV3 COPS3 ENO2 PTGES3 GLUL UTRN MANF KIF1B CAP2 SLC25A12 ATP5PO VCL IPO7 NUCLEOLIN DNAJC6 DIAPH2 COX7A2L CLPP ABCB10 RPL3 THNSL1 DLAT PLP1 FGD4 PSMD3 MFF MSN WDR37 EGFLAM NF1 CCDC136 AGPAT5 GOLGA2 BANF1 CDC42EP1 TP53INP2 COL4A6 DYNLL1 PGLS CDS2 HSDL2 AP2M1 PDIA3 LRPPRC STX1A TPM1 VPS25 HSPA5 FUS PSMD4 LIN7C TFAM ABI2 SBF1 SAR1B DDX19B DHRS7 DIRAS2 CYCS SORD TRAPPC9 ESAM CCT2 GRIA2 AIMP1 HK1 HADHA OGDHL TRIM36 NGEF RAP1GDS1 OTUB1 CPE LSM14B PLCH2 PDHA1 CPT2 ATAD1 ATP2A3 NAT2 TNS3 SLC25A5 MTCH2 ABAT GLRX5 RMND1 FDXR RAB3GAP2 CNKSR2 TMEM65 TPM2 PHF24 ZNF512B MYO1B RGS7BP COL1A1 CAPZA1 SF3B3 LDHB FGA COX7A2 APPL1 HSP90B1 ERC2 COX4I1 BTF3 GRK2 MAP2K3 SH3GL3 FNBP1L RTN4 NFS1 ANP32A NSDHL PTPN11 CNRIP1 AP1B1 RAB3GAP1 ACAD10 DDOST SEPHS1 COL12A1 MDGA2 TOMM22 MYOF KYAT3 ACYP1 NAALAD2 GNB4 H1-3 ESR2 OLA1 ECHDC3 TST GRM5 VEZT PPP2R1A SFXN1 NDUFS4 TMEM177 KPNB1 HBB TARS1 LMTK3 SEPTIN11 NDUFS5 SLC4A1 RCN2 TWF2 OSBPL6 YWHAB EEF1G SUCLG1 MRPS30 ITGA6 CLU DIP2B PDHB UBE3B DYNC1I2 PKP4 AP3B2 SIPA1L1 MAP2 MECP2 RHOA MYL1 MYO5A PIP4K2B ADSS1 OGDH ATL1 CYRIB PDK3 COQ5 OPALIN PPP2R5D DNAJC11 AFG1L COX4I2 EPHA4 HSBP1 KCND2 CKAP5 EEF1A1 RPS15A STT3A VDAC2 CORO1C PRKAB1 LPGAT1 UBXN6 ACOT7 ATXN10 ITM2C ABHD12 MRPS2 TJP1 VDAC1 PCBP1 MRM3 GLG1 SDHA TNPO3 DNAJB6 LPP EPHX2 HADHB RAB11FIP5 TMEM35A SEC14L2 C2CD2 GRIA3 IFT122 PRKACB SYN1 WWP1 LANCL2 CYB5R1 YWHAG GUK1 TRA2B LARP1B EXOC3 MTFR1L GNAQ KPNA1 MOG AHSG DAP3 EIPR1 CAMK2B FKBP8 FMNL2 HSPA1B PIP4K2C COL4A5 GSPT1 NBAS SRSF4 RAB22A PSMD11 ACADVL RGS6 LMF2 SHISA4 TUBG1 PPFIA4 PFKP SSR3 WDR1 CHCHD2 EHD1 CSNK2A1 LINGO1 ACADSB TMED10 ASTN1 HSP90AB1 MICOS13 B4GAT1 ARF1 SDCBP HDGF HPCAL4 RDX ACOT4 PRPF40A PHGDH PRKAG2 BAG5 DPYSL4 NDUFB4 TGFBI NFASC IDH2 CST3 VAPA VWA8 NCEH1 LETM1 MRPL49 SH3GL2 NT5DC3 GNG2 NDUFA8 GNB1 RAC1 PLCB1 PALM ARPC2 PSMD6 MGLL PICALM SNAPIN ARFGAP1 SYN3 KIF2A DHDH NAPA SMYD3 NPTN PRDX4 ETHE1 CNP KIF3A ACSL6 RYR2 SYNE1 CAB39 SPCS2 AFDN GDI2 MRPL12 DARS2 MRPL2 SKP1 HYCC2 ARL6 CHD4 PEX5L MAOA ALYREF ARMC10 AHSA1 MADD MYBBP1A MOCS1 PRPH PTK2B HPRT1 UBE2I SNAP25 ITGA7 MYO6 CAMK2A SCAMP5 EPRS1 CEND1 CIB1 RAB3B ATP6V0D1 YWHAQ MRPL38 OSTC RANBP1 HUWE1 UQCR10 SCAMP1 CALU PPIB VAC14 ACTR2 TIMM9 PABPC4 MOGS TUBB3 PPOX CRK TOMM70 GLS MAPRE3 GNAS FYN COX6A1 MAGOH MRPL1 IER3IP1 UFL1 NDUFAF4 ATAD3A ACAT2 PSMD5 RTN3 CLVS2 ARF5 TPI1 ENPP6 ABHD17B CHCHD3 TECR PALM2AKAP2 ERO1A ATP2B3 ITGB5 MRPS24 SYT2 KIF3B COX6B1 GFM1 MAPK8 SLC2A3 ZER1 CRIP2 DLG1 ACLY KRT79 PTGFRN AGL PNPLA6 CAPN2 ASPH SH2D5 CD9 SYT1 ORMDL3 GLS2 APBA2 SELENOI PTP4A1 THY1 NFU1 MMS19 NEDD8 ELMO2 KIAA1217 SLC12A5 CORO2B NEK7 DRG2 TUBA4A CCT7 S100A14 EXOC5 TPRG1L CPM H2AX BIN1 P3H1 RPL14 RAP1A PCSK1N PGK1 ESD NOSTRIN PCLO SELENOF CBR1 TLE5 TAMM41 ATP13A1 DTNA MAPRE2 BCS1L HMGB1 SEC22B ABHD10 VPS35 NCKIPSD EPN2 VAT1 TOP1 ATP1A4 GMPS SLC3A2 CFAP36 ALDH18A1 SURF4 CALM3 ASPA WNK2 PIP5K1C ARMCX1 CHN1 PPP1R16B WASHC4 LONP2 SUN2 PPP1CC DBI EXOC8 SLC8A2 EIF3M PLD3 SLC1A2 TM9SF4 ACTN4 H2AC20 MX1 GDA CNTNAP2 CRAT SORT1 PREB GAK GNB2 ACAA1 ABI1 RACK1 RABL6 TLN2 GRID1 STIP1 SURF1 TIMM50 VPS45 SPTBN1 SORBS2 FXYD6 SEPTIN6 OSBPL2 ACOT13 FARSB ATP6V1E1 ARHGEF7 NDUFA5 GPD2 NEGR1 KNDC1 AARSD1 PFKL SEPTIN9 TRIM46 TIMM44 PRKCA TMOD2 SYT12 KIAA0513 MAPRE1 UGP2 LMNB2 UQCRQ PPIE L2HGDH SEMA7A ADD3 DDX1 ARVCF ALDH1L1 PRKRA PTCD3 PPP1R14A CMPK1 EMC1 DST TMEM91 FAAH LLGL1 CLASP2 ACTR3B HSPE1 LAMB3 MARK4 RAB2A NCDN GRHPR VTA1 EIF2S3 SLC25A4 RPS21 GPD1L FKBP1A COL4A2 STXBP1 HIGD1A SNX6 CA8 PSMD1 NLRX1 ITGB1 CCT6A EXOC2 RPS18 MYH10 UBE2N NID1 BSG UBE2D2 UBE2V1 ARL10 ATP8A2 NARS2 ALDH2 SHMT1 SMPD3 SRPRB APP RIMS1 ACTB HARS1 PPT1 DYNC1H1 DNAH9 ICMT PRODH CISD3 SPAST RAPGEF2 MYADM VPS11 TRIM3 PACSIN2 MRPL44 PIGU CTNND1 TPM3 RPL5 P2RX7 AGAP3 HMGA1 DAG1 EMC2 EBP RAB1A LGI3 PRXL2A DPYSL2 SPTA1 S100A16 SNX3 STK38L HDGFL3 RPN1 RAB9A FAM120A VAMP2 KLC1 GLUD1 ASTN2 SLC6A12 PLXNA1 SF3B1 MVP WARS2 RAN UBE2L3 CELSR2 GABRB2 COX7C SUPV3L1 ATP2B4 IMPDH1 ATP5F1C MRPL4 TBR1 PDHX GLDC PDE8B GRIN2A ARL3 CANX FASN LARP1 COL14A1 PCCA SMC4 NFIA RDH13 MYH14 SEC61G SUCLG2 APEX1 MIA3 NDUFS6 SYNJ1 SYT5 GRM2 LIPT2 ECPAS ADSL HSD17B11 EXOC1 TIAM2 PDE4D PCBP2
Column: 41467_2021_24775_MOESM8_ESM.xlsx-Total_protein_list-pBEM_Porcine_A_Cortex_1

Genes (2158): SCN2A ARRB1 NDUFA11 APOOL PLGRKT MRPL38 MRPS18B GMPS UPRT AP3M2 HSPA9 THY1 CFL2 MVP ALDOA SFXN5 VIPAS39 TDRKH COX6C MYH9 CCT2 VPS50 HPCAL4 DBI RPL15 ARL3 MYL9 RGS6 MSN SBSPON OLFML3 GPD1 GNAI2 DTD2 RPS4X INA TUBA1B SLMAP SLC6A12 DAAM2 MMS19 OGT YWHAQ ENPP6 CS SH2B3 MPP1 SYNJ1 KBTBD11 C2CD2L GAP43 H4C7 COLEC12 NDUFV3 CFL1 WDR47 CNPY2 CPNE6 POSTN KDM4B TJP2 SPAST MRPL50 SF3B3 RPS18 CAND1 PARP1 PA2G4 PRKAG1 SFXN4 CADM3 MRPL2 ARHGAP44 RAB3B KCNAB2 ABHD17B NDUFAF3 MRPL35 ERP44 SNRNP200 CAPZA2 CBR4 VPS53 LAMA3 FBXO41 POLR2B PIGS RHPN2 MCCC2 RPS3A LYRM4 EPS15L1 FGG ADGRL1 RPL23 RAB1A PYCR3 ABCD3 AGRN NDUFA13 PHYHIP ATP5PO HEPACAM PSMD5 GABRG2 CRK CADM4 SORD SIK3 PDPR HPRT1 HMGCL UBA52 SELENOI PALM TIMM10 POLRMT SRPK2 SEPTIN4 SPTAN1 CAPN5 HSD17B11 LAMA4 SLC3A2 ATAT1 LPGAT1 FKBP2 ESYT1 FAIM2 TARDBP MGST1 EPB41L3 PRXL2A ZNF879 ATL2 YWHAZ CLCN4 SDF4 ADD3 ECHDC3 GLS KPNA6 ANXA6 RPS7 CKB DDB1 SEPTIN10 ARMCX1 SYN2 HNRNPA0 TPI1 RDX ANK3 COXFA4 DYNC1I1 TMEM63B VCP PPP1R16B GRID1 SPTBN4 SPARCL1 PDIA3 ROCK2 ABI2 PNPLA8 RPS15A SMYD3 HTD2 COQ5 DCXR DCN PEBP1 OPA1 SYT12 MRPS14 ZW10 COL5A2 WASHC5 SLC32A1 AFDN SLC25A12 MRPS9 ACADVL PSD3 SLC4A10 SEPHS1 CAMK2G GDAP1 UCHL5 PPA1 NDUFA9 ANPEP VPS45 NAXE PRKCA CHCHD2 ACOT13 LDHA B2M CYFIP2 TTYH1 MRPL54 SNPH EMC8 BCKDHB UEVLD SEC61G PANK4 SPG7 COQ9 CAVIN1 GRIA1 TST ADCY2 PSMC6 COMT SGIP1 RPL7A GHDC CACNG8 LAMB2 LMNB1 MAP1A TSC2 ITGAV ROGDI APMAP JAK1 FXYD6 CNRIP1 ABCE1 DLD GUK1 COL4A6 TMLHE ILK TLN1 DST CNTNAP1 NID2 LSS TWF2 PMP2 TAMM41 PDHA1 ANKMY2 YWHAG TXNRD2 OSBPL6 COPG2 TMED10 CALR TGM2 ACTN4 ITGA1 EPHA4 LAMA1 SLC16A2 MRPL12 ANKRD28 UPF1 EHD2 DYNLL2 CAMKK1 MRPL21 LGI1 TF P4HB ARL8A EIF1B GNB4 MRRF PFKL HSPB6 COX7C EFTUD2 HSD17B7 STXBP3 RANBP1 IGBP1 VAT1 TM9SF4 ADAM22 GOLGA2 ENO2 SLC25A6 VPS35 SUCLG2 AGAP2 AGO1 CPE PABPC4 ATP6V1F DARS1 CAMKV GLG1 BCS1L ARPC4 ALDH5A1 NANS HNRNPA2B1 TINAGL1 D2HGDH CAB39 DECR1 ADSL ETFA BPHL TMEM91 AAK1 ABCC8 MAP4 ADH5 RDH13 HIBCH ANP32E ALDH3A2 RUFY3 GPD2 AGPAT5 AK3 FLNB IDH3B TSPAN15 WASL STAT3 HSD17B12 PTP4A1 SEPTIN2 CTSD RMND1 TIAL1 CORO1B WDR7 GFRA2 HARS1 VGF ATP2A2 DNAJB1 H1-4 MRPL37 RHOT1 SEMA7A PPA2 MTOR AP2B1 CLDN11 APEX1 RPL4 SLIT2 OPALIN SLC17A7 GLIPR2 ILF2 LSAMP HNRNPA3 EPB41 SEPTIN5 EIF2S1 ATP6V1H NCEH1 CNKSR2 FLNA HSPA12B SAMM50 RLBP1 HSP90AB1 RPS11 CAVIN2 RAB18 KIF1B TTC3 SLC25A46 SSB IDH3G RPL8 GSTP1 PRKAR2A EXOC6B UBA5 FARSA ACSL1 FECH TAOK1 KIDINS220 HNRNPU NDUFB6 LRRC7 ACAT1 GET3 CNNM2 CYLD FAABTP UCHL1 SLC25A13 MX1 MPC2 PDXK NIPSNAP1 SURF4 GATM GFM1 GNAI3 ANK2 ITFG1 SFXN3 FN3KRP POR TUBG1 SCARB2 NSDHL GAS7 MTARC1 CNP GPHN GDPD1 CA2 ATP5MK ENO1 DTNA AQP4 NDUFS5 MADD ANLN ACYP1 BASP1 CBLN1 PABPC1 AMT DNM2 IPO7 MARK3 IQSEC2 NDUFB9 STX16 IFT122 SND1 HACD3 HSD17B6 PGM1 RPL14 ARMH3 AP1B1 LBR EMD LMBRD2 NEFM CCT7 GRIPAP1 AKAP9 DOCK9 FGA CYB5A MICOS13 ACADL SEC63 NF1 EIF3M MYO5A RTRAF SHANK3 ATP2A3 EIF4H SDHA PGLS GPX4 GABBR1 SYN1 AKTIP PYCR2 UBAP2L RASGRP2 PDK3 CHID1 PTGES2 RAP2A HNRNPH1 SYNE1 UQCRC2 AHCYL2 RAB3GAP2 NDUFAF7 MYO1E GNAS GPR158 CHCHD3 CAMK1 INF2 RIMS1 RYR2 TCF25 MT-CO2 FAT2 ARPC3 HNRNPUL1 ATP6V0A1 MYADM CEP170B CSNK2A1 VPS29 ATP6V1A HK1 PRKACB MACROH2A1 ACAD10 SDR39U1 CDS2 DIP2C PCBD2 HADHB ABCF1 SH3GL2 SLC25A4 COX6B1 OSBPL2 SYP DPYSL5 AHSA1 ANKFY1 PDK1 TRMT112 MGLL TOMM22 KCNA2 FDXR GDI1 TRIM46 ATP1A4 ABHD11 VWF AIP PSMC3 GCDH RALA SLC1A2 ARHGDIA ATXN10 POFUT1 CYB5R3 DHRS4 UBE2V1 TMED5 AP2A2 PCLO PHACTR1 LANCL2 CPT1A SLC8A1 RPL27A CLTC RPS21 AP2S1 PARS2 ATP8A1 AGAP3 CYRIA NDUFA6 NUDT21 PSMD13 GNB1 PLD3 RAB2A MT-ND4 LDHB GRHPR CLEC12A ACTB ACAT2 RPL7 SLC20A2 BTF3L4 RPL28 ERO1A DAGLA NDUFB8 FUNDC1 TAGLN3 CALU MAP2K4 NUMB LZTS3 LIPT2 VWA8 ABHD12 MRM3 MTX1 EEF1A1 YARS1 TIMCC GNG2 FIBP ESYT2 CMPK1 ATP5ME APPL1 CACNB4 THEM6 STX12 KRAS IFIH1 PTPRS PSMD2 S100A14 EHBP1 CAP1 FGD4 RPS6KA1 TFAM ETFB COMMD9 UBE2D2 FAM234B CAMLG SPCS2 VPS25 PURA ISOC2 MFN2 PHKB EIF5A AIFM1 PHPT1 CD9 TBR1 LDHD TIMM44 SFXN1 APBA2 DMD WDR20 HNRNPDL MYO1B MYDGF ERC1 ITM2B ATP13A1 GPRASP2 EBP GK ESAM NGEF FARSB H1-3 ZMPSTE24 PSMD4 TCIRG1 ELAVL3 CHN1 C2CD2 GLUL GOLGA7 MYH11 RAB9A DYNC1LI1 MAG EPRS1 VPS11 STOM RER1 MAPK8 SERPINH1 RPLP2 EXOC2 MAPK8IP3 PLLP NDUFAF1 GLRX5 HSPB1 DNAJB6 MARK4 DLST MTCL3 MRPL14 RCC2 ERP29 PDP1 KPNB1 PPT1 NAP1L4 ANXA1 ARPC5 PYGM DNAJC5 CEND1 SEC23A AP3B2 ISCU RPL13 DCLK2 MAPRE3 LARS1 PAM GARNL3 SLC25A23 PTCD2 CDH13 SOD2 CORO1C SLC5A10 CCT4 NEFH SBF1 ATP5MF ARMC10 DNAH9 AGL DAP3 ARHGAP35 SLC25A29 NUDT16 CNTN2 KIFBP CNTNAP2 ZER1 GPSM1 HSD17B10 WASF3 SPTBN1 APP MBP VPS13C EMC2 RPL10 NRXN3 MARK2 SALL2 KIF3B DUSP15 AGPAT3 ALDH1B1 PDIA4 CST3 SKP1 KIAA1217 HNRNPR NDUFV2 SORT1 MAP2 LPAR1 PADI2 KNDC1 SLC27A1 SACM1L HADH MYO1D NHERF2 TCP1 RPS5 SCCPDH ALB WDR45 RAB11FIP5 OSBP ACO2 HSPD1 SDHC PSMC4 OTOG NSF PURB PI4KA PRPH NCDN CISD2 COPA GNB2 SLC1A1 TRIO DAD1 UFL1 EIF3F DUT S100A1 HCN1 PPP2R2A CTNNB1 NBEA TMEM43 LRRC59 SEC31A MDGA2 GABRB2 EPC1 PC CAT GDA PSMD11 RTN3 CD47 ALDH6A1 PPP3CA NARS2 CLPTM1 PLXNA4 TMED9 ALYREF RPL30 EPS15 VDAC1 CKAP5 AUP1 CPM PRDX5 NONO VPS8 CLASP2 SNX9 MAPK1 PTPN11 PHF24 ASAP1 CRAT CYRIB COX4I2 RTN4 CDC42BPA CA8 TMEM65 ECHS1 COL6A3 TNPO3 ADSS1 FAXC REEP2 ELANE SFPQ IST1 CTTN RGS7BP DIAPH2 DRG2 MAP6 DAG1 MATR3 ATL1 LYPLAL1 CPNE4 UGP2 OSTC BTBD1 AP3M1 GNL1 ACOT4 DYNC1I2 ARL8B CDH2 SLC25A3 ACTG1 GCSH WDR1 TXN2 PAFAH1B2 CKAP4 GLTP RABL6 SYT1 MYBBP1A UQCRC1 SRSF4 RAB22A CLPX ELOB ACTR2 GLRX3 BDH1 PPP1R7 MRPL44 ALDOC POGLUT3 CORO2B TMED4 VIM NDRG4 IPO9 PCCB CA4 PPP1R9B NDUFA10 DDOST HERC1 EXOC4 LYPLA2 ALDH1A1 VTA1 PGRMC1 NELL2 MTRF1L SCN1B DNAJA4 ARHGEF7 COL1A1 G6PD TMEM11 HNRNPF VPS16 HMGB1 IARS2 MTDH ESR2 STX1A CASKIN1 NEGR1 GANAB HDGFL3 PACS1 CTNNA1 CRYAB CRMP1 QTMAN VDAC3 RPS3 CBR1 ASTN1 PLA2G6 IGFBP7 MOGS HPCAL1 CAPRIN1 PDE4D AARSD1 NUMBL PRRT3 CTNND1 PSMD6 TOP1 CYB5B FLII CAPNS1 ALDH2 LYPLA1 AARS2 RETSAT VSNL1 ACSF2 DNM1 DDX17 KYAT3 NDRG1 BANF1 COX7A2 ARL1 H2AC20 H3C6 RPTOR ICMT DBT KCNA1 GSR DNAJA3 PPFIA4 PPP2R1B ACSL4 NDUFA8 DNMT1 MIGA1 GDI2 HDGF HSPA5 PPIF BTF3 ITGB1 UGT8 RALGAPB DLG4 TMSB4X NNT EPN1 KIAA1549L MAST3 SLC25A20 MDH2 SSR3 RNF126 FBN1 HIBADH CHMP5 DNAJB11 MTX3 GSK3A SARS1 MT-ND1 CLIC4 SOD1 HAPLN1 PFN1 ANK1 NAP1L1 GABRB3 RPL12 OSTF1 STK32C RAPH1 EXOC3 MTX2 NAALAD2 RAB6B CAPN2 COX7A2L RALY MYO1C PCBP2 GYS1 MRPL23 PRPF8 ANP32A ECHDC1 UBE3B MCAM NUBPL RTCA FBXW11 TRIM3 OLA1 CSNK2B TUFM TOMM6 SMAP2 HIP1 ACTR3 MRPL46 PKM PPOX PTK2B RAN DHRS7 ERMN EZR SPR CLPP ESD STT3A NCKAP1 CCZ1 GAK ANXA5 EPB42 KRT79 PHB1 MRPL4 SEC61A1 MLF2 TMEM268 PRKCE TMEM120A CAMSAP2 DNAJC11 PCSK1N ECPAS TGFBI ODR4 EIF5 CHORDC1 ICAM5 PDCD6IP RPL3 ATP6V1D DGKH NCAM2 AIMP1 CASK NDUFA2 INPP4A IDH3A RAB35 UBE2I VPS33B TUBB3 NEK7 MYL1 GSN DGKE LONP1 DGKZ MPP2 PNCK ANKS1B PRCP COL6A2 UBASH3B TRAPPC9 SLC25A22 TNPO2 PTGFRN SEC22B ATP6V1E1 DCAKD NDUFAF4 SLC25A11 CPT1C SLC30A9 TMX4 GNAQ CDC42EP1 RALB CYB5R1 CYCS ASTN2 RPN1 PSMC5 CISD3 PARK7 COPS3 BCR IVD CALCOCO1 PPFIA2 FBXO2 RPN2 SUPV3L1 KIF3A SV2A STK39 NDUFS8 APLP2 MRPS5 GOLM2 SUCLG1 RPL18 MYL6 COPB1 VAC14 CSNK2A2 TUBB CRYZ HMOX2 STXBP6 MOCS1 COL1A2 AGPAT4 LAP3 DOC2A ALDH3B1 COX4I1 ARFGAP2 MOG ACAP2 CYP46A1 HACL2 AP1G1 SSR4 PDE8B CAMK2D SQOR SRSF3 SH2D5 RAB1B TECR NIT1 DZANK1 ACTR1A EEF2 PDLIM4 RPS19 ATP5F1B LIN7C TMX3 BAG5 NTM VDAC2 RFK PSMD14 VPS18 CD99L2 ATAD3A CMPK2 TFRC GRM2 SACS PEX5L EHD3 ATP2B3 RMDN3 PPP1R14A PPP2R1A SIRT5 RANBP6 AFG1L PFKP ASPH TESC WASF1 PBXIP1 FARS2 TACO1 TIMM29 ATP6AP2 FLOT2 SESTD1 TSFM FLOT1 RAB5A GPM6A PLK4 CPD PHB2 SIRT2 CACNA2D1 NDUFS7 CLU TPM4 CMTM6 ATP5PF NAPB LRRC8B PEA15 RDH14 ARPC2 RPS20 TNR HIGD1A HP1BP3 PPP1CC RYR3 CHDH TPM1 PTPRA ATP6V1B2 HSPA12A PALM2AKAP2 PLP1 IGSF8 CYC1 GNB5 MYOF DCTN1 SRSF7 SYT7 NDUFB4 ASPA GAD2 PPFIA3 RASA1 RAB12 LARP1B PCDH1 ETHE1 CAMK2A RHOA RPL18A EIF4A2 AK4 NUCLEOLIN NEFL NDUFS3 G3BP2 PPP1CB SARS2 UBQLN2 AK1 SNRPD1 IBA57 SCO1 MMUT PTP4A2 ABI1 SRP54 TIMM9 GABRA1 ACADSB TMEM35A PTN ADD1 MRPL13 DHX30 TIMM22 VCL CLTA SUN2 PDK2 ENDOD1 HOMER2 CAPZB KCNK1 RAB14 PTGES3 CPT2 RPL17-C18orf32 YARS2 SLC25A25 H1-0 ATP5F1C UQCRQ UBE3C GPD1L NFS1 OXSM ATP1B1 TIMM8A PPP6R1 CNOT1 ELAVL1 ATG4B SDHB TPR SIRPA NRN1 SMYD5 MAPK10 ATP5F1A BCAN PHGDH SYNGAP1 TANC2 TUBA4A ALAS1 VPS51 CLVS2 OGDH ARF1 PPP2CA CHP1 FSD1L HADHA ITGB5 SYT2 SPTA1 GRPEL1 MINDY1 PLCB1 NDUFB11 MFF SH3BGRL3 LEMD2 HUWE1 EIF3I ADAP1 OAT PGK1 ANXA2 FN1 H3-3A PNPLA6 H2AX CELSR2 PODXL ETFDH PCYOX1 SPTB PPIL3 NFASC ALDH18A1 RPL31 PRELP ECH1 ILF3 CDK16 DYNC1H1 ARVCF MPC1 PDE2A CLSTN1 PLXNA1 L2HGDH SCN8A DPYSL2 EIF2S3 RPS2 CGNL1 FNBP1L HSPE1 RAP1GDS1 ASPN FEZ1 UGGT1 MAST1 EPN2 KGD4 ATP5PD CTNNA3 PACSIN1 CACNB3 MAP2K1 SLC1A4 ARSB SUB1 BRSK1 AMPH HSD17B4 ADPGK GABRB1 KRT10 S100A10 ABR DTX3 SNCA PDE1A WWP1 COL4A1 CALM3 NLRX1 GSK3B NID1 SLC4A4 SEPTIN7 BCAS1 GNAI1 NAPA PLCG1 DIRAS2 NFIX ATP6V0D1 SNAP25 P2RX7 NUP155 EPHX2 MRPL40 RPS15 HSP90AA1 HOMER1 OCLN HNRNPA1 WASHC4 EMC1 BRAF GOSR2 CISD1 STK38L MRPS30 GNG3 EIF3G ARMC6 BPNT2 NDUFC2 ITGA7 MYH14 GRK2 MT-CO1 FBXO11 LAMC3 PSMD12 PRPS1 SLC6A1 CAP2 SELENOF LGI3 LONP2 TPPP CLIP2 NPTN NHERF1 H3C14 PCBP1 IQSEC1 SLC10A3 SLC25A5 AP2M1 DLG2 TIAM2 SLC2A3 RAPGEF2 CACYBP HNRNPD NDUFA12 GRIN2A FAM162A NAXD EPB41L1 TOLLIP HSPA8 MRAS EEF1B2 ACLY NDUFA3 PSIP1 AHCYL1 PNPT1 GRIK3 MGST3 MACF1 RGS7 GARS1 ME2 TPPP3 MAPRE2 UNC13A COL18A1 MICU3 NOSTRIN ZFYVE1 PAM16 DNAJA1 PYGB GRIN2B GAD1 SLK STX7 SEPTIN11 PCCA SPTLC2 PSMD7 CKM LNPK LYRM7 TBC1D17 TUBB4A NDRG3 GNAO1 HSPG2 SH3GLB2 NT5DC3 WFS1 DNM3 SLC1A3 ATP6V1C1 NDUFB7 KIAA0513 SYN3 USP5 ACAD9 HYOU1 PDIA6 PAFAH1B1 ATP2C1 AKAP12 KCND2 PMPCB ATP5F1D MTPN VPS52 MCCC1 HSP90B1 TIMM50 SERINC4 ALDH1L2 MTFR1L SEC61A2 ACSL3 RANBP9 S100A11 DYSF PPIB EMC3 RNH1 ALCAM TM9SF3 ALG2 UFM1 BAG6 TRIM36 PGD CLPB ACTR3B LAMB1 PICALM ARF6 GPC1 TUBA1A ME3 VCPIP1 ADCY9 AARS1 CAND2 COL7A1 MRPS17 P3H1 RHOG LARP1 SPOCK2 LRPPRC GNA13 LRRC8A CDK5 TOM1 SYNCRIP PIP4K2A DLGAP4 DLAT PSMC1 CAMK1D SHMT1 TRAF3 RAB7A CSE1L ARL6 LANCL1 ALG5 PTPA CRIP2 ALPL STOML2 BNIP1 LZIC NDUFB10 APOO PPP1R9A MRPS2 DYNLL1 CRYM ARFGAP1 CHCHD6 LMAN2 PGAM1 LIN7B CAMKK2 HAGH SRPRB LPCAT4 HNRNPK CARS2 UBXN6 BAIAP2 LRRTM4 PRKAG2 SNX3 MTARC2 STXBP1 GRIA3 SHISA4 LETM1 ACSL6 MAPT GGT1 EGFLAM CSPG5 CERS6 COQ8A RPS8 FASTKD4 DNAJC16 ACOX1 COL4A2 SLC6A17 ATP9A PMPCA TUBA3E CAPN10 FARP1 HNRNPL GLUD1 FH PYGL LUM PIP4K2B BIN1 HTT CAMSAP1 AUH AP2A1 GALNT2 UNC5B SPAG8 PTRH2 NQO1 TNIK NDUFS4 TRAPPC5 MTAP MLLT11 OLFM1 CCDC136 AGPAT1 GDAP1L1 ITSN1 KRT222 CDC42EP2 PLCB4 PREB MAL2 ABHD6 SLC8A2 NDUFB3 RPL11 TOMM70 UBA1 TJP1 PRPF40A KIF21A TPM3 TMEM120B SCAMP1 UQCR10 ERLIN2 COQ7 FSCN1 SLC12A2 PDHX ARL6IP1 OPCML CADM2 DCTN2 NTPCR ACSS3 VWA1 NDUFV1 CNN3 FERMT2 TPRG1L SRCIN1 MIA3 GRM1 VAMP2 GALK1 LGALS1 MARS1 NCKIPSD COX5B GRIA2 ATP5MG PRKCG GOLGB1 MT-ND5 IER3IP1 RPS13 MTMR2 SVIL RCN2 MRPL49 TRIM9 KCNMA1 RAB10 TLN2 NDRG2 RPS28 DDX3X ATP1B2 GAPVD1 BTBD17 CABP1 IPO5 AK5 DDX1 SDCBP PRKAR1A OMG TP53INP2 VPS33A PIP5K1C SPTBN2 GOT2 EHD1 FKBP3 CIT MRPS28 CANX COQ4 PTK2 DMXL2 UBE2N ATL3 MAGI2 MECP2 MAPRE1 ARL6IP5 ABHD3 COX6A1 CAMK2B SAR1A ANO10 AP1S1 NAV1 VAMP1 PRDX3 TRA2B GRIK2 NFIA ARF4 ATP2B2 PRKAR2B UBA6 HSPA1B PACSIN2 MRPL45 GNA11 BRK1 CD59 SLC26A11 DNAJC13 PKP4 ABAT TARS2 OXCT1 CREBBP NIPSNAP2 H2AZ2 SLC4A1 RPL10A HSBP1 INPP5F ATP6V1G2 ACACA OTUB1 LAMC1 DARS2 SNAPIN PPP6C MAP2K7 ACSF3 ATP1A3 ARCN1 COL12A1 H2AC21 NRCAM TUBB4B NMT1 CSDE1 ATP5PB COL14A1 LRRC47 THNSL1 YWHAB ANKUB1 INPP5A PIP4K2C HIGD1B PSMC2 UBE2Q1 PRDX4 GLRX2 RPL35A KPNA1 MDFI NADK2 SEC14L2 GSTZ1 ASAP2 PRDX2 PRDX1 COX5A ACAA1 AP1M1 RPL5 MYL12A MAOB DHDH OGDHL ACOT9 ACAA2 BCAP31 PCMT1 TMX2 ARL10 PLCD3 RPSA MCU ATP8A2 NDUFS2 DDX19B MDH1 PTBP1 BCAT1 CAMK4 CNTN1 KLC1 ITPR1 MT-ATP6 STARD10 TMOD2 BSN DCLK1 ATP1A1 SEPTIN6 NDUFAF2 NDUFB1 C1QBP VAPB DYNC1LI2 ADAM11 KIF2A PRKRA STUM SELENBP1 VAPA DGKA PRKCSH TNS3 SUCLA2 NME2 ADAM23 VPS4B MACROD1 MICU1 LPCAT1 PEX5 TAP1 GNAZ EEF1E1 TUBA8 RUNDC3A SNX5 ERC2 KRT75 POLR2I PPP2R5D HSPH1 RPLP0 RPL27 MRPL15 DPYSL4 TOR1AIP1 RAB11A SLC9A6 RPL6 ABHD10 RAP1GAP RAC1 GABRA5 DOCK3 UQCRFS1 PRDX6 STX1B CCL16 GSTK1 SNX1 PIN1 CCDC88A SGPL1 RHOB RACK1 BSG DHX9 ALDH4A1 CTNND2 LPP DSTN KIF5C EEF1G IDH2 COL4A5 SCARF2 PSMD1 DDX6 DYNLRB1 SNAP91 ALDH7A1 TM9SF2 PLEC LMNB2 BRSK2 PTCD3 AHSG MCAT SCAMP5 IMMT CLINT1 SBDS SPACA9 ITCH FAF2 HBB HSDL2 ARFGEF3 GATD3 PHYHIPL DIRAS1 L1CAM SF3B1 FKBP1A ARF5 SEPTIN8 FASN SHOC2 FUT9 SORBS2 GNPNAT1 CLEC2L SAR1B DNAJC3 ACADS RSU1 GPI NDUFS1 GRM5 PDHB CFAP36 PTPRD DNAJA2 RPH3A TCAF1 NUDT18 MTRES1 ITM2C AHNAK NTRK2 CCDC47 MTCH2 LRP1 ABCB7 GALNT17 FUS TBK1 AP3D1 PPIA ITIH5 HDHD2 MRPS31 SDHAF2 ATP1B3 KIFAP3 UTRN BRI3BP CHD7 MAP1B CD38 PFKM DHRS7B NCAM1 ENTPD1 MANF GJA1 SH3GL3 ASPHD2 ELMO2 BGN ABCB8 RAB3C MAOA ACADM LAMB3 QDPR LINGO1 ATP2B1 DDX39B MRPL28 LMNA ETF1 SLIRP TTL FIS1 GBA1 DNAL1 PITPNM1 CNNM1 DGKB MYH10 RASGRF2 MINK1 PDCD6 MAP1LC3A GOLGA3 SRPRA DOCK4 FAAH LLGL1 DNAJB2 PLCH2 NAPG MAP2K3 PAFAH1B3 CADPS XPO5 EXOC8 YWHAH SNX6 GCAT B4GAT1 TNS1 VEZT SKIC8 CCT5 WARS2 ATP2B4 RPS23 VCAN UBE2L3 PRKAB1 FGB ARHGEF2 CKMT1A CAD CC2D1A ARHGAP32 GMFB EXOC1 STIP1 LAMA2 CD81 TARS1 PIGU STXBP5 ARPC5L SMPD3 RPL19 PSMD3 CSRP1 TOM1L2 ACTC1 MTHFD1 RTCB NME1 RPS17 NLGN3 RAB3A PCK2 GFAP SLC12A5 KLC2 TRIM2 GRIN1 CAPZA1 DUSP3 SEPTIN9 ACSS1 RAP1A DNAJC6 EIF4A3 NDUFS6 SRGAP2 CCT3 CDC42BPB MARCHF5 EXOC5 CRTAC1 GAPDH CCT6A STAT1 MTURN NFU1 NDEL1 NOVA1 CTNNA2 ENPP4 WDR37 RAB3GAP1 TTC7B TRAP1 SMC1A ACTN1 MRPL24 NDUFB5 CDC42 EPB41L2 EXOC7 MAGOH TRPV2 MRPL47 CACNA1B DIP2B ARPC1A GUCY1A2 ABCB1 AGPS S100A16 MYO6 NDUFA5 PON2 COPS2 PRODH FKBP8 MRPS7 MARCKSL1 SGSM2 CHD4 RASGRF1 GCN1 HBS1L IQGAP1 RPS12 KIF5B AGK SYT5 TKT CLYBL COL6A1 EEF1A2 HMGA1 NDE1 SIPA1L1 NAGK
Column: 41467_2021_24775_MOESM8_ESM.xlsx-Total_protein_list-pBEM_Porcine_A_Cortex_2

Paper: PMC8342542 (part 3 of 6)
